Paper: PMC3260424
Gene lists read by software from the paper's tables and supplementary files (Rummagene). Names were converted to human gene symbols, whatever the organism studied; row order is not kept.

Column: 412_2011_Article_347.nxml--Type_of_base_lesion
Caption: enzyme capable of cleaving uracil–deoxyribose bonds, the uracil N-glycosidase (Ung) in Escherichia coli (Lindahl **1**)  Mammalian DNA glycosylases, their main substrates, modes of action, and mutant phenotypesUracil in ssDNA dsDNASMUG1Pyrimidine derivates in mismatchesTDGOxidative base damageMYHAlkylated purinesOxidized, ring-fragmented or --saturated pyrimidinesNEIL1NEIL2NEIL3
Genes (6): MUTYH, NEIL1, NEIL2, NEIL3, SMUG1, TDG
